Source: Rummagene, which extracts columns of genes from supplementary tables. Genes are given as human symbols even where the study used another organism, and not in the table's order.

Genes (65): BRAF, DHFR, MTOR, NRAS, SLC16A10, SLC17A6, SLC17A7, SLC17A8, SLC1A1, SLC1A2, SLC1A3, SLC1A4, SLC1A5, SLC1A6, SLC1A7, SLC25A12, SLC25A13, SLC25A15, SLC25A18, SLC25A2, SLC25A22, SLC25A44, SLC32A1, SLC36A1, SLC36A2, SLC36A3, SLC36A4, SLC38A1, SLC38A10, SLC38A11, SLC38A2, SLC38A3, SLC38A4, SLC38A5, SLC38A6, SLC38A7, SLC38A8, SLC38A9, SLC3A1, SLC3A2, SLC43A1, SLC43A2, SLC43A3, SLC6A14, SLC6A15, SLC6A17, SLC6A18, SLC6A19, SLC6A20, SLC6A5, SLC6A7, SLC6A9, SLC7A1, SLC7A10, SLC7A11, SLC7A13, SLC7A14, SLC7A2, SLC7A3, SLC7A4, SLC7A5, SLC7A6, SLC7A7, SLC7A8, SLC7A9
Column: ijms-21-06156.nxml--Solute_Carrier
Caption: of amino acid transporters has made progress, but high-affinity and selective inhibitors remain scarce (**Table 3**)  Selectivity and affinity of amino acid transporter inhibitors. Selectivity is listed against other amino acid transporters where tested. A (+) sign indicates that the compound has significant nontransporter targets where known. N.d. not determined; n.a. not availableSLC1A1SLC1A2SLC1A3SLC1A4SLC1A5SLC6A5SLC6A7SLC6A9SLC6A14SLC6A17SLC6A19SLC6A20SLC7A1SLC7A2SLC7A3SLC7A4SLC7A5SLC7A6SLC7A7SLC7A8SLC7A9SLC7A10SLC7A11SLC7A12SLC7A13SLC7A14SLC16A10SLC17A6SLC17A7SLC17A8SLC25A2SLC25A12SLC25A13SLC25A15SLC25A18SLC25A22SLC32A1SLC36A1SLC36A2SLC36A3SLC36A4SLC38A1SLC38A2SLC38A3SLC38A4SLC38A5SLC38A6SLC38A7SLC38A8SLC38A9SLC38A10SLC38A11SLC43A1SLC43A2

Genes (34): ARID4B, GIT2, ORC1, ORC2, SIT1, SLC17A6, SLC17A7, SLC17A8, SLC1A1, SLC1A2, SLC1A3, SLC1A4, SLC1A5, SLC1A6, SLC1A7, SLC25A18, SLC32A1, SLC36A2, SLC36A3, SLC36A4, SLC38A1, SLC38A10, SLC38A2, SLC38A3, SLC38A4, SLC38A5, SLC38A6, SLC38A7, SLC38A8, SLC38A9, SLC43A2, SLC6A7, SLC7A3, SLC7A4
Column: ijms-21-06156.nxml--Common_Name

Genes (53): SLC16A10, SLC17A6, SLC17A7, SLC17A8, SLC1A1, SLC1A2, SLC1A3, SLC1A4, SLC1A5, SLC25A12, SLC25A13, SLC25A15, SLC25A18, SLC25A2, SLC25A22, SLC32A1, SLC36A1, SLC36A2, SLC36A3, SLC36A4, SLC38A1, SLC38A10, SLC38A11, SLC38A2, SLC38A3, SLC38A4, SLC38A5, SLC38A6, SLC38A7, SLC38A8, SLC38A9, SLC43A1, SLC43A2, SLC6A14, SLC6A17, SLC6A19, SLC6A20, SLC6A5, SLC6A7, SLC6A9, SLC7A1, SLC7A10, SLC7A11, SLC7A13, SLC7A14, SLC7A2, SLC7A3, SLC7A4, SLC7A5, SLC7A6, SLC7A7, SLC7A8, SLC7A9
Column: ijms-21-06156.nxml--Target

Paper: PMC7503255
